Paper: PMC9421105
Source: Rummagene, which extracts columns of genes from supplementary tables. Genes are given as human symbols even where the study used another organism, and not in the table's order.

Column: 12967_2022_Article_3587.nxml--Protein
Caption: abundance of several eGCX-related components in acute ISCLS plasma compared to remission samples (Table **3**)  GCX-and endothelial-related proteins in ISCLS plasmaGPC2GPC6TSP-1MMP1MMP8MMP9MMP13MMP14MMP17ADAM12ADAMTS1ADAMTS4ADAMTS15ADAMTS13Coagulation factor III (tissue factor)vWFsICAM1VCAM1sE-selectin
Genes (15): MMP8, ADAM12, ADAMTS4, ADAMTS1, MMP17, MMP9, GPC6, GPC2, MMP14, THBS1, ADAMTS13, ADAMTS15, MMP1, MMP13, VCAM1

Column: 12967_2022_3587_MOESM2_ESM.xlsx-glycocalyx_DEGs-Symbol
Caption: < 0.05 (full list in Additional file 1: Table S1), but only one gene (CH17-**2**)  Additional file 2. Table S2 Glycocalyx-related DEGs in ISCLS and control BOECs
Genes (103): SELP, HTRA3, NOS3, TGFB1, ABCA2, C1GALT1, FTL, NDST2, CEACAM1, SDC1, SULF1, LY96, CASD1, ANOS1, HYAL2, GALE, MMAA, LRBA, ST3GAL2, SIX4, FBN2, AK2, PLAT, GYPE, LRP5, SYNPO, CLPB, FTH1, UGP2, CHST11, MMP2, ESAM, PRDX1, AMD1, GPC1, AKT2, SERPINE1, GLB1, TSPO, TNFRSF11A, CD44, PRCC, F3, EML1, BEND3, ZNF135, SLC4A11, ANGPT2, FN1, THBD, WTIP, SUMF2, CLPX, SOD2, ADAM15, PRPS2, TLR2, ACE, LAP3, PRRC2A, SELPLG, IMPG2, CHST3, MLEC, PROCR, MBTPS1, VEGFA, EFHC1, UGDH, HPSE, GMDS, CDK2AP1, RRBP1, MAML2, RARA, TLR4, HELLS, FLNC, BTF3, SDC2, SIRPB1, TFPI, CPSF3, VWF, ST3GAL4, PMM1, TICAM2, NDUFS2, APOE, NDST1, LGALS3, ADAM9, MUC1, CLPP, STAP2, PCNA, COL5A1, CAT, PRPS1, ST3GAL1, MINPP1, CXADR, IL6

Column: 12967_2022_3587_MOESM3_ESM.xlsx-enrichment_results_wg_result165-Glycocalyx_gene
Caption: gene set obtained from Harminizome [28]. Of the glycocalyx-related genes, 60 were upregulated and 4**3**  Additional file 3. Table S3 upregulated gene sets in ISCLS BOECs relative to controls using GO cellular component Gene set enrichment analysis (GSEA)
Genes (11): SYNPO, CXADR, TSPO, HELLS, CAT, ST3GAL4, PMM1, LAP3, MAML2, TNF, CD79A
